Paper: PMC5238777
Gene lists read by software from the paper's tables and supplementary files (Rummagene). Names were converted to human gene symbols, whatever the organism studied; row order is not kept.

Column: ijo-50-02-0373.nxml--PCR_primer
Caption: internal control to normalize the variability in expression levels. The primers are shown in **Table I**  The real-time PCR primersNEK2ASUFUGLI1GLI2GAPDH
Genes (5): NEK2, GLI1, GAPDH, SUFU, GLI2
